Gene lists read by software from the paper's tables and supplementary files (Rummagene). Names were converted to human gene symbols, whatever the organism studied; row order is not kept.

Genes (1643): CLMB, FAT4, CD244, GSDMD, CRELD2, HAVCR2, GPX3, PHACTR1, GRIN2D, MTUS1, HS3ST3B1, CCNA1, CD300A, SH3BP4, GPRC5C, CD248, ZBTB47, SPTBN1, CANX, ST18, ELOVL7, FERMT2, EMILIN2, HAPLN4, KRT1, CRYGD, RTN4R, GASK1B, ENC1, IL15, THNSL2, KCNK17, TFEB, SSTR2, TMEM229B, ATP2A3, ZFP37, PROM1, NUDT11, MAPK11, TLNRD1, F2RL1, TSPAN33, SV2A, CTSW, CDH7, SNX22, CD34, ACP3, SMYD3, SEMA3D, TNFRSF4, LUM, RNASE6, DNM1, IFI44L, SLC15A3, SLC2A3, ATP1A3, CH25H, DISP1, GRK4, TMEM184A, RFTN1, DNAJC10, PARP9, ADAM19, FOSL2, CHRM3, KLHL3, DOCK2, SLC25A24, MYO7A, TAP1, PDIA3, AKAP7, COLEC12, P4HA1, MPZL3, TSBP1, ITGB8, AHNAK, RBMS2, ZEB1, MPEG1, GLMN, ARHGEF17, CEP55, ZNF114, CIMAP1B, EPSTI1, RECK, AHR, SORBS3, BEND5, DOCK10, MYBL1, ST3GAL5, BLTP2, HHAT, CCDC102A, SASH3, SSR1, LRRC18, PLXNA3, PHLDB1, LPCAT1, BCL11A, TENT5A, ACE, TREML2, MYDGF, GRK3, CDKN1A, ARHGAP10, SLAMF1, TACC1, RAP2A, PLCB2, CFHR1, OTULINL, HLA-DQA1, DGKE, PRKACB, DZIP1, HFE, CLC, CBX2, LEP, NCKAP1L, SATB1, PLEKHG2, RHOU, UNC13C, ZNF710, NOL3, ASPHD2, SMAGP, SLC12A2, IQCN, RPN2, CHGB, B4GALT6, MMP2, SELENOP, SYDE1, PLXNB2, CD1C, TXNDC12, PRKCH, PTPRO, CTSZ, FAM43A, SLC4A3, GIMAP2, SNX20, AGR2, RTKN, DUSP18, NOD2, HBEGF, BATF, ARRB1, CMKLR1, PYGL, ADGRA2, PGAP1, BACE1, MAP4K1, HIPK3, KCNK13, ZNF462, IFIT1, GCNT2, DCHS1, PKIB, LHX6, PAPSS2, DKK2, FICD, INSYN2B, SNX10, ACER3, PLA2G15, RGS5, MPO, PARM1, GEM, ITGB7, SMAD6, IL12A, ST3GAL6, DHRS9, BRCA2, CD93, PRG2, XBP1, ADPRH, PPM1K, UBASH3B, PARVG, SGIP1, KBTBD11, DOCK1, CALHM6, DNAJC25-GNG10, BLNK, N4BP2, SLC7A2, BEND4, NBEA, SLC39A6, PAQR5, DNMT3A, PIK3R6, ACSL4, RPS6KA4, STAT4, NLRP3, UBE2W, DHX58, CALN1, NPDC1, IPCEF1, IL1A, KDM5B, CDRT4, GPR137B, SMARCA1, KYNU, KCNA6, SMO, PPP2R2B, PRELID3A, PLD4, OAS1, IL1B, BTBD9, IRF7, CALB2, CD72, MPP2, ATP10D, CHRNA3, ZNF366, SRC, IL1RN, RASGRF1, ELN, PTPN9, RHOBTB2, CMTM6, SCN3A, SMIM24, RNF213, FPR3, ZFHX3, HSD3B7, CAPNS2, CHM, ARHGAP27, GNPTAB, CLEC2B, GPX7, SSH1, TET2, LIMD1, SAMHD1, KANK1, DUSP3, BMAL2, PDE4D, ITK, TLR7, INHBA, CIITA, ITGAL, COL6A3, TNFSF4, ASGR2, TNFRSF1B, CCSER2, PID1, TMEM273, FMNL3, PRTN3, AIF1, FCGR2A, TTC7A, SERPINB2, IKBKE, DUSP10, PIK3AP1, PPP1R16B, BICC1, MVB12B, MAPK12, SPATS2L, ABHD17C, DNMT3B, TMEM243, NACC2, NRG1, STXBP5, TLR6, TLE4, DBN1, CFHR3, CLOCK, CD276, ERAP1, HSH2D, OAF, CPNE7, SLITRK4, AIF1L, ACVRL1, SYCP2, KCNAB2, CYSLTR1, CPE, BTN3A1, MDFIC, ZNF257, ZNF662, TMT1B, MATK, RPS6KA3, MS4A4A, S1PR3, DERL3, RBP4, PEA15, IL4R, ST6GAL1, ACER2, MS4A2, STK39, DOCK4, SLITRK6, ARF3, TBL1X, DENND11, CUX2, TMEM200A, PLB1, MEF2D, SIDT1, STK33, RFX8, SEMA3A, PDIA4, TNIP3, TRIM16, BLTP3B, GNB4, AKT3, GARNL3, ADRB3, MAPKAPK3, FAM131B, PACC1, HLA-DPB1, PAQR8, FARP1, CSF1R, CD79B, UBE2D1, PLPPR3, RBM47, WDFY4, OLFML2B, SNX33, CTTNBP2NL, DAPP1, GALNT3, UBA7, SH3PXD2B, SDS, JCHAIN, NID1, KRT73, CREM, ACTR2, TBC1D16, P2RY2, PHTF2, ARL10, SCUBE3, CTSO, CD28, RAB31, DOK4, KLF12, NUCB2, CD1E, TNFSF18, LONRF1, IL3RA, MC1R, LATS2, BCL2, HYOU1, NECTIN2, RPP25, NHERF1, PWWP2B, HAAO, SEC23A, POU6F1, FYB1, TXLNB, DCLRE1C, ABHD15, LIMA1, SIMC1, CARD19, FLG, ZNF827, CRMP1, ACY3, LRP8, HSPA6, MAGED4, TMED10, CTSH, AK5, LPAR4, ITPR1, CMYA5, TRH, SEMA3C, ZBTB21, RTP4, CASP4, EPHB3, HGSNAT, PCSK5, EDA2R, NCAM1, ARPC2, MLEC, MEI1, TMEM268, JAML, CEBPA, SLC29A3, ARPC1B, TMEM37, KMO, SYNM, SMIM3, DTNA, AKAP5, P2RX7, CDK18, TRAT1, CYSLTR2, MGAT5, MSRB3, STK26, LTB, CD163L1, ABCA2, ARHGEF10L, PDIA5, TIPE3, RAB15, LRRK1, IFNGR1, MAFK, NIN, IFNAR2, ADRB2, RAMP1, NOMO1, VAMP8, TBXA2R, INPP4B, IRF4, CEP170B, CYP7B1, ADRB1, TMSB10, COLGALT2, SARDH, SLCO3A1, ACVR2A, RUNX1, NIBAN1, RCN1, EHD4, TWF2, MICAL1, UTRN, FKBP11, FBLN1, TRIM62, AUTS2, PTAFR, GPR82, RNF175, GLI2, PDE7A, DISC1, KCNG2, ABI3BP, LPAR6, CLSTN3, LGALS1, CRISPLD1, CALR, ABCA9, TRAM1, THBD, DTX3L, ZNF439, ZBED3, KCNQ5, RAB27B, GALNT12, CCDC88A, ALDH1A2, KLHDC7B, CYP2S1, MAPK6, GBP2, DEF6, CSRP2, KHDRBS2, LAT2, CLEC10A, TNFRSF18, RASAL1, CYP27C1, COL6A1, FAM91A1, ADAMTSL4, FGFRL1, PRR5L, CNR2, CREB5, B3GALNT1, ZKSCAN7, EMP1, VEPH1, CLU, JAK3, SLC35B4, KIAA1217, SDF2L1, IL10, IL1RAP, SRGAP3, FCGR2B, RGS3, AGMAT, PDE4B, ABCA6, HLA-DOA, DENND5B, PIK3CD, TPK1, UNC5B, KIF21B, SLFN5, PDE8B, CSRNP3, PMM2, SCN9A, SLC16A7, HCK, LRFN3, TRIM22, DYRK2, IFIH1, CHST8, ZNF334, CDCP1, RUNX3, SCAPER, LYSMD2, CPXM1, ZNRF2, SNX18, MICALL1, MYOM1, PMEPA1, SCAMP5, P3H2, MANF, SLC4A10, PCLO, JPH4, CERCAM, ENTPD3, S100Z, ITGA7, LUZP1, PTPN1, MARCKS, C21orf91, RASAL2, DNHD1, HLF, SETDB2, CALHM2, RIMBP3B, IQGAP1, MYRF, MFSD2A, SBF2, IFFO2, CHCHD7, ADAP2, STAT2, AVPR2, VPS8, CD84, RABEP2, EMILIN1, ICOSLG, PLEKHA2, RNASE3, P2RY14, CD40, OSGIN1, LRCH2, CABYR, IRF5, S1PR1, TNFSF10, LAMC3, GAPT, SECTM1, RTN1, TMEM158, CTSG, DUSP14, STN1, GPR171, ETV6, MAML2, NR6A1, PAPLN, KCTD17, S1PR2, ENTPD4, PMP22, ABCA1, SORCS1, ZNF354C, MEF2C, PLCD4, GZMB, HGF, PXDN, PDE7B, CD99L2, MTMR11, PACSIN3, KHDRBS3, PPM1J, SLFN12L, CD74, PLCXD2, CNNM4, SLC2A9, GRAP, KCNE5, IL5RA, SFMBT2, SGK3, EFNB1, SOAT1, CHRDL1, HIP1, MYL9, STX1B, CCR5, ANKRD35, SFT2D2, ZMIZ1, NLRP7, MRC2, MEX3A, FAM135A, TNNT1, LY96, IGLL1, HLA-DQB1, HTR7, CCNYL1, ANKEF1, SIGLEC1, NECTIN4, VCAN, PSMB8, DPYSL3, IL16, IL2RA, AHNAK2, PSMB10, PLCG2, DENND1B, KLHL5, C4orf46, IFITM2, DGKI, CASP7, TMEM163, SLC17A9, RTL3, GLIPR1, FAM20A, ARHGEF3, CLDN10, NINJ1, SH3BP5, CD200, SLC66A3, TFAP2E, SIGLEC10, RAB32, SLC1A4, PDGFRB, RAB11FIP5, MFAP4, IL18BP, ZNF532, PRG3, CD180, TMEM106A, PILRA, NDST1, REPS1, ACRBP, FRY, DSE, GGT5, CCL22, ANPEP, IER3, CD300LF, DENND2B, CERK, RAB20, NEURL1B, SPRED1, MMD, EPX, HRH4, SLC23A2, PDLIM2, KIAA1755, ARFGEF3, SPP1, RAPGEF1, F2R, MMP14, CD7, TSPOAP1, METRNL, RPN1, PLAU, STK32B, DOCK8, MAP3K6, TRIM2, PHLDA2, PDIA6, PHLDA1, PXK, TNRC18, ATP6V1C2, GRAPL, GBP5, ABR, GNG10, ITM2B, MMRN2, CYTH4, IL21R, ADGRG5, SLC25A30, NDRG2, ALDH7A1, LST1, HSD11B1, KCTD12, FLVCR2, GPR183, XYLT1, PLCB1, DOCK5, COL8A2, IGFBP2, BAK1, TAOK1, ACAP1, CPLANE1, LAPTM4B, LPP, PKD2, ICOS, DCPH1, BTN3A3, HOXA9, TMTC4, WIPF1, GGTLC2, FGD5, ZNF660, SLC12A5, DAP, DTX4, MS4A6E, GK, GUCY1B1, ITGA1, OAS3, GGT1, HOXA6, KCNN4, CDH26, DST, TMPRSS13, ZDHHC23, NQO1, P4HA2, CABLES1, FAM169A, RRBP1, TM4SF1, TLDC2, FGD6, LTBP2, LNPEP, TMED9, SERPINB9, C9orf72, ALCAM, SRGAP1, LGMN, MN1, FCGR2C, GPC2, NLRP2, TDRD6, SPATA6, MVP, RNASET2, PTPRE, TRPV2, ISG15, NOD1, OAS2, NBPF10, BCAM, GSDME, IFI44, EVA1B, NBPF9, CAPN5, PHGDH, TRIM47, TAS2R4, PJA1, MS4A1, ERO1B, ARHGAP25, RGL1, MDK, ZC3H12D, ROBO3, ARHGAP26, MYORG, CHST13, JCAD, MEIS1, MPP3, ZNF280B, SLC41A2, PRDM16, ELK3, CHRNB1, KCNA3, RELB, HOXA5, APAF1, IFIT2, RNLS, SEMA4F, ANK2, SYNE1, SOX4, GPR20, OASL, MEGF6, ZNF469, TEP1, MAF, MYO1G, CCR6, BANK1, PLAT, SLC7A6, TMEM176A, OGFRL1, CLIP2, GDF1, GANC, VSIG10, GCNT4, HLA-DRA, IFI6, ABCG1, STARD9, C1QTNF4, YAP1, ETV5, ACOT11, ERLIN2, PLEKHG6, KCNJ15, RUSC2, TNFRSF13C, EDNRB, FBXO41, JAG1, RASGRP2, ALS2CL, PTPRD, MYO5C, GPT2, RAPH1, NKIRAS1, ARMH1, TASL, A2M, TFEC, KCNK6, CYLD, NOTCH1, GNG7, HERC5, SIGLEC7, SLC12A8, MBP, ATP8B4, GPA33, S100B, PLD2, TPM4, ACSL5, STAC3, IL7R, IGDCC4, HAPLN3, TNFRSF8, DSC2, INAVA, LY86, GAMT, HNMT, RHBDF1, CD22, SLC38A1, ZNF154, MINAR1, ZNF385A, C1QB, NCKAP5L, C5, TUBB3, CBLB, FBP1, CD200R1, SERPINF2, TP53I13, HLA-DMB, CA13, IL27RA, GNG11, CASP1, HS3ST2, LPIN1, TMEFF1, GCNT1, EFHC2, ITM2C, ZSWIM6, AGO1, DNAJC3, CD200R1L, GPR68, CD300C, SLC37A2, CACNB4, NRP1, HLA-DQA2, TIFA, MLLT11, DCLK2, CCND1, IGLON5, SPSB1, RELL1, SMAD9, TMEM121B, CLDND1, TMEM154, GUCY1A1, LILRB4, TGFBR2, TMED3, CIROZ, RPS6KA5, SLC8A3, HLA-DRB5, CD80, MAP3K14, CFAP119, SERPING1, SPINK2, AP1S3, ZNF43, COMT, SELL, GNB5, STRA6, SERPINB8, CPD, PARP14, P2RY10, CCSER1, CD48, HLA-DPA1, FRMD4B, SLC46A3, MMP12, ABI3, UBTD2, VAV2, NR4A3, NAIP, RNF19B, FGD2, RTKN2, SERPINF1, ARHGAP31, IL1R1, HERC6, C2, MAN1C1, FCHSD2, PLXNB1, SGPL1, FKBP10, DDAH1, SLC10A7, SHF, ECM1, RTL5, WFS1, TYMP, TNFRSF11A, MAP3K8, APBA1, CCDC191, COTL1, NOMO2, GPR85, ADGRL3, HOPX, HTR1F, MYO18A, PRKCA, CCL13, FCGR1A, NPC1, OLFML2A, SLC5A5, ODAD2, CX3CR1, MAGED4B, TNFSF13B, C12orf75, CD300E, DUSP22, MAP1A, SHANK3, ERMN, IL17RE, CD4, NAGA, CD1B, APOL3, USP13, TLR2, NOMO3, RASGRP3, TRIM14, DIPK1B, ZNF789, SCN4B, GBP4, EVC2, FSCN1, RIPK3, UCHL1, CDYL2, SLC7A11, RNF125, ANXA2, DAGLA, CPVL, PLCH1, CST7, PLCD3, MYOF, ARMCX1, OPN3, GJC1, SDR42E1, CD1A, NAAA, SOX18, PCNX2, FBXO44, ID3, CD86, RIMBP3, TMEM86A, P2RY6, COMMD8, SCAMP1, IFI16, IDO1, PPFIBP1, UGDH, EXOC6B, PPP2R3A, PDE1B, VPS53, ABL2, COL6A2, MCF2L, MX2, TRPS1, COL5A1, PPM1F, AFF3, MRAS, C2CD2, BIN1, LIMCH1, CD14, FCHO1, PDGFRA, LAX1, NLRC3, TNF, CLIP1, PGM1, SEC24D, NRP2, STK17B, ANKRD44, SIPA1L3, MS4A7, TBC1D2B, RAB11FIP1, AKNA, SCARF1, SH3KBP1, HLA-DMA, CD101, ANKS6, RNASE2, DEPP1, DCANP1, STK38L, GYG2, KCNK10, IFITM1, TBC1D9, LPO, TMEM156, MRC1, GIMAP6, APOL6, PHLDA3, ALDH1L2, FBXO6, TNFSF8, WDFY3, LTBR, SPRY4, RCBTB2, ANXA1, RASA2, CCDC146, SIGLEC15, FST, CREB3L1, CARD16, CAMK2G, ADA2, ACOX2, LRRC1, SDC2, FRMD6, F13A1, MYOZ3, RYR1, STXBP5L, CACNB1, NCALD, GAB2, CMTM3, CTSC, FAM114A1, GHRL, MX1, MACF1, LTK, B2M, GBP3, MS4A6A, OXGR1, SBNO2, GALNT18, DEMA1, AHDC1, HSPA12A, BCL3, SMPDL3B, SLC2A6, PHTF1, C1QA, MPZ, GPSM1, STAB1, EEPD1, DAB2, GK3, PSD3, C1QC, MYCN, SPNS3, RUNX2, SLC27A6, PEG10, SIGLEC12, PNPLA3, SH3TC1, MYO1B, THSD7A, PRDM1, STON1, TPM2, FAM171B, IKBIP, VAV1, PCNX1, RAB42, GTF2A1L, B3GNT5, SLC18A2, CHST14, DCUN1D3, TRIM36, SCRN1, SIT1, KLRK1, INPP5J, DDAH2, ARSB, IL12RB1, HOXA3, TRIO, IL13RA1, ARID5B, MMP15, MYCL, FHIP1A, EPB41L3, ARL11, LOXL4, HIVEP3, SLC8A1, CD19, MCC, AHRR, PPIB, SLC1A3, FSTL1, KLRC4, CDK2AP1, HOXB6, GRK5, KRT77, AGT, SPTAN1, SAMD9L, ARHGAP22, CCR1, GATM, AFDN, MPL, IGSF10, KCNC4, ADAMTS14, TSHZ3, SLCO2B1, NFKB2, RELT, EVC, CYBC1, SLC35F2, P3H3, BMP1, DPYSL2, PTGIR, PZP, NEMP2, CCR2, TIFAB, PPP1R9B, HSD17B7, ITPR2, PTK7, IFIT5, KCNA5, KRT18, CSF2RA, VLDLR, FUT7, GREB1, CD8B, DBNDD2, PLA2G3, UST, LILRB5, FMNL2, RP2, SLA2, PAG1, ATP10A, ZBTB37, FOXO1, CCL2, MDFI, SPOCK2, ST3GAL4, SPINDOC, LPAR1, MYO1E, PSMB9, FNBP1, POPDC1, CAPN2, PLS3, PGBD5, EDEM1, ALDH1A3, SPIRE1, ADAM9, DYNLT5, SLX4IP, UGP2, PLA2G2D, PDCD1LG2, HSP90B1, ZBTB42, TAGAP, IRAG2, PIK3CG, TREM2, SLC28A3, TIE1, CAPN11, RHOF, RCOR2, POU2F2, HSPA5, SEZ6L, STON1-GTF2A1L, BAHCC1, PORCN, HEG1, OPRL1, JHY, BAALC, TTYH3, HPS5, DNAJB5, CLEC7A, SUCNR1, SLC27A1, PMFBP1, NEK6, GPM6B, CALCRL, CYTIP, LIMK1, ARHGAP30, STEAP4, EXOG, SLC4A7, LOXL1, FAM161B, GRIK5, LIPA, CDC42SE2, DUSP5, CCDC152, RAB9B, EPHA1, CHRNA5, ADAM28, ADAMTS7, BMF, CCNQ, HELZ2, PDE4DIP, SLFN12, NKAIN2, SLC12A9, HDC, ANKRD22, RAB43, ASPH, ATP1B1, HOXA7, PTP4A3, TIGAR, CHSY1, FAM111B, MYO16, HDAC9, SLC24A1, CLSTN1, SWAP70, WNT10B, LPCAT2, SMIM14, ME1, TNFRSF1A, GLA, HTRA3, GIPC3, BEND6, FAM151A, SCHIP1, MYO5A, LCP1, SLC25A29, CD209, SLC45A3, MXRA7, KCNMB1, SLAMF8, TGFBI, JPH1, FLNC, XAF1, RELL2, HS3ST1, B3GNT7, IRF8, PTPRCAP, HLA-DRB1, COL24A1, HOXA10, GPR162, GAS6, HOXB5, RASSF4, PPM1L, CDH5, LSP1, ZNF141, INSL3, VANGL2, LIF, ARHGAP18, ZNF280C, P2RY8, PIK3C2B, CCDC3, ZFP3, TLR1, ZNF736, NRIP3, TNFRSF10D, PRKCD, LPAR3, MCOLN2, RAB34, HOOK3, PRF1, IL10RA, MPZL2, NHSL1, BATF3, SNX30, RNF150, CFH, ITPRIPL2, RCAN3, GNGT2, EAF2, PROCR, TLR10, PLEKHO1, SHTN1, AKAP6, RIMBP3C, THBS4, PFKP, GALNT14, IL2RG, GPC1, FLRT2, RHPN1, PTGFRN, EIF2AK2, CR1, HRH2, SERINC5, TMEM51, PDGFA, SH2B2, FGL2, PTGER4, VDR, CBFB, PCYOX1, SOCS3, MEST, CRIP1, IGFBP7, SLAMF7, CACNA2D1, ZDBF2, GRB2, SYT1, ADAMTS10, SOX13, FABP3, SPCS3, CAMK2D, FNDC3B, TYRO3, TMIGD2, CMA1, IFIT3, ENPP2, RIN2, ZBTB46, KCND1, APBB2, C17orf67, MCOLN3, CARD11, FZD2, SYT11, PTGER2, NAGS, TRIM71, TIAM1, SNX7, SPINT1, CARMIL2, FGF11, CBL, NEGR1, TMEM65, NRIP1, ZNF93, INPP5F, RAB33A, CYFIP1, NOG, PLA2G7, ICAM1, DNAJB11, TMEM176B, BTN2A2, AKAP12, EPHB2, MSR1, STAMBPL1, PDK2, SURF4, PTPRC, PRRT3, ANO8, PPP1R13B, PABPC4L, FAS, IFITM3, SPIB, PPP1R14C, TGFA, FAM180B, DSP, CHI3L2, SLC39A11, TCP11L1, DPP4, CD96, PPM1M, SLC39A14, TARP, CXorf38, NFKBIE, PLIN3, SESTD1, TES, PTPRM, NLGN2, OSM, GTSF1, CLEC4A, TSPAN15, LPXN, PELI2, PIGR, CACNB3, MAP7, EPB41L2, LRRC3, CEP170, JAKMIP2, SETD7, PLSCR1, GPRIN3, OLFML3, TPM3, SH3RF2
Column: NIHMS866513-supplement-supp_table2.xlsx-Downregulated_F0vsF5-Gene_Symbol

Genes (1080): IFI16, HLA-DMA, LILRA2, LGMN, CASP1, OTUD1, GPM6B, CD80, TYROBP, LRP3, COL6A1, IRF8, TLDC2, ARID3A, LY96, SERPING1, CAB39L, ATP11A, LEPR, TGFBR2, ZFC3H1, MAP3K6, TIMP4, OLFML2B, BAMBI, IPCEF1, NBPF9, VENTX, VEPH1, DES, ABI3, SATB2, AKAP5, CD2, MAPK6, FERMT2, AOC3, MMP19, NFKB2, TSPAN15, FCN2, GK, HAVCR2, PSTPIP1, CILP2, PYGO1, ESRRG, IER5L, KCNMA1, MTMR11, PRAG1, RHOU, MMP9, DCPH1, IFIT1, SYCP2L, VIPR1, PPFIA4, PTPRB, ANO8, RASAL1, GCA, CD1A, SLC37A2, GNG11, TNFRSF1B, ABCD1, JUNB, ARRDC4, FRMD4A, IDO1, TRIM36, NINJ1, CLDND1, SBNO2, RXRA, PSD3, UST, ADAM9, ITGAV, FOLR2, PLCL1, CORO1B, CARD14, CACNA2D2, GEM, WASHC4, IL18BP, CSF1R, COBLL1, OLFML3, TNFAIP3, GZMH, DPH3, TPSD1, RNASE6, OTULINL, HLA-DOA, FOLR3, ZNF366, LYST, GIPR, MMP25, MRAS, PAPLN, TRH, SASH1, ABCA1, NRP1, PFKFB4, KCNJ15, VCAN, SCGB1A1, DUSP4, SIT1, GOLM1, PGBD5, RAB11FIP2, FAM89A, CMKLR1, PPIC, LILRB3, LOXL4, ZFYVE16, PTP4A3, NHS, CCR5, JCHAIN, HAPLN4, KRT72, KRT77, HMOX1, DEFA3, PDE3B, LITAF, RGS17, MMP12, CD1B, CES1, DEPP1, PEG3, INPP5F, TMEM170B, MYCL, C9orf72, PDE8A, GRN, CALCRL, SNX30, PTGS2, DAB2, CHCT1, HSPA6, IL1RN, DSP, IRF4, FXYD6, SLFN5, HLA-DRB1, BIRC7, ZBTB34, GGT5, MEIS2, FGR, MPP3, HIPK3, LPIN3, CHI3L1, TASL, SH3D19, CSRNP3, KLF4, PLXNA2, EPB41L5, DPYSL2, AQP9, SHTN1, NRBP2, CD14, ANKRD46, MLPH, CYP27C1, CPM, PKDCC, PTPN13, SERPINB2, ST18, GRAMD2B, GREB1, MYD88, KCNC3, SLC30A10, ASPHD2, ANXA5, SMPDL3A, PPP2R3A, PAK1, QPCT, DPYD, LAMC1, MME, TRAF1, TLR5, FLG, LPP, GAS7, TLR10, NAGA, CCL3, PTGFRN, HRH2, VAMP1, LILRA3, GPR82, TPSAB1, MTUS1, SLA, NR5A2, ADGRL3, RASGRF1, CHI3L2, MYOF, PAX9, OSCAR, THSD1, DTX4, DACT3, CD72, TOX, MAP3K12, CYRIA, SMAD7, GNAI1, ADAMTS6, ANKEF1, CST3, FZD8, ZNF710, ICAM1, EEA1, SDC3, SH3PXD2B, SGSH, LPAR1, BTG2, EGR3, PDCD1LG2, C3, SLC7A7, RETN, LAX1, PDGFRB, NEU1, SEMA4B, TMEM108, IL1R2, COL6A2, CD24, SLC6A19, ZNF703, CLEC5A, CD86, SLCO2B1, ABCA9, KMT5B, KLRK1, ICOS, GPRIN3, OR5K4, CD1D, VNN1, CDKN1C, LRRK2, CBLB, KDM7A, FABP3, GNPDA1, MX1, AGT, TUBB3, CD1C, GABARAPL1, PC, PGA5, L1TD1, LRG1, OAS1, BMPR1A, GYG2, TNFRSF9, SIRPB2, SLC49A4, CD200R1, BCL6B, TDRD6, CYSLTR1, LDB2, SGPL1, CPLX2, KCNK13, DEFA4, ABI3BP, NRG1, ZNF467, FHIP1A, GZMB, HLA-DPB1, HPGDS, ZNF154, SNX18, MAOB, STX7, PPARGC1A, ABCA6, LILRB1, LEFTY1, SLC16A6, MS4A3, HSF2BP, TMEM37, FLVCR2, CD300E, MAST3, PHLDA2, IL21R, MCC, GASK1B, RELN, IRF7, ACVRL1, FGL2, GNGT2, PEG10, PARM1, SLC11A1, FCGR2B, P2RY14, ADAP2, BCL6, MAP3K14, IGF2BP3, DICER1, NID1, STEAP4, HOMER1, RARRES1, GIMAP1, PDK4, STX3, ST8SIA1, SPAG17, DEFA1, DDIT4L, CIITA, TMEM63C, MYO7B, ID3, CFH, WDFY3, ELOVL3, ADAM28, SIGLEC7, SFMBT2, AGAP1, PAQR5, CSF2RA, TRIM71, PLD2, CEACAM8, MCF2L, IQGAP1, CD163L1, ROBO1, CBL, PTAFR, ZSWIM6, MIDN, DSC2, FOS, CREB3L1, POU2F2, P2RY6, PLVAP, CTSC, CCDC102B, SULT4A1, TRERF1, FFAR2, PXN, OLFM4, TFEC, PLXNA1, TBC1D14, GRIN3B, DGAT2, SIGLEC1, RYR1, CTSH, BEST1, PTPRO, CEACAM4, FAM20A, NCAM1, TBC1D8, CCR2, PRKCD, CACNB4, SDS, PLTP, PLEKHH1, SGIP1, CCL22, CD7, FPR2, LILRB2, RAB11FIP1, C19orf38, RAB42, TNFRSF10B, DAB2IP, BCL9L, TNNT1, RCBTB2, SECTM1, LIN28B, REEP3, RELT, PNPLA3, CD22, SORCS1, SVIL, JAML, ISG15, HLA-DRB5, GADD45B, EVPL, HLA-DQA1, KIF17, STK17B, SLITRK4, EPHA2, EVI2A, RAB43, ANXA8L1, BPI, HTR7, ZNF217, CCL13, COL7A1, GFRA2, TXLNB, C1QC, PLEKHG3, VSTM1, LMO4, RASGRP4, FAM114A1, GSTA4, ARAP3, GSTM5, S1PR2, PRG3, RGS2, LY86, IL10, NBPF11, HDAC9, FMN1, RCN3, KRT1, SLC10A4, TMEM176A, GARNL3, S100A9, CCL4L2, STS, PLXNA3, BMPR2, PZP, ART4, SBF2, WNT5B, CYTH4, PRKCA, PRDM1, CLEC4A, LILRB5, MYBL1, HPR, ROBO2, PPM1J, WFS1, TCL1A, MAS1L, CIROZ, SIGLEC9, PCSK9, SMAD9, CCR1, MSR1, KRT73, UTS2B, GPR183, DEFA1B, CAPN5, PTPRC, P3H2, MXD1, GIMAP8, SORBS3, ADGRA2, DNAJB5, GPR85, RAPH1, MRAP2, CLEC10A, TNNI2, ALPK1, BRI3, ZNF117, EGR2, IGF2BP1, ADCY7, CREB5, A2M, AXL, P4HA2, DDX60L, SEMA3D, LEFTY2, CCDC88A, BNC2, MAPK1, NR6A1, FGD2, BAIAP2, CLEC1A, TNIP3, DUSP3, ECHDC2, INPP5J, PLD3, EEPD1, ADAMDEC1, HLA-DRA, ADAM12, GLT1D1, COLEC12, TSHZ3, NAIP, CALB2, AGR2, NLRC4, WNT10B, SLAMF7, GIMAP5, ZNF532, OLR1, SNCAIP, PPP1R13B, ASGR2, P2RY13, GAS6, MYLIP, CECR2, MYO7A, TREM2, AFDN, KCNJ2, ZNF233, TLR8, TTC39A, SLC41A2, FAM110B, ADAMTS7, ANKRD35, CCL4L1, SOX13, FCN1, ADAMTS14, GPR20, PPARD, DRD2, GPBAR1, CHD7, FCGRT, PDLIM4, STARD13, KIT, EPB41L1, MYRF, PABPC4L, HFE, DLK1, APBB2, ADAMTSL4, TCN2, OXER1, SLC47A1, MC1R, ME1, TNFRSF10C, CD276, C1QA, LOC728392, FARP1, MS4A7, TMEM121B, RELB, HMGA2, ETV1, LRP1, NLRP2, LPAR2, SIGLEC14, SPSB1, CD180, DOCK4, CX3CR1, IL1R1, C1QB, MS4A4A, CYBB, HSD11B1, MYO1B, ANXA6, CCDC50, CHSY3, HIC2, TLR7, HELZ2, BLNK, CREM, NCF2, UPK3A, RNF175, DSE, SCML1, ARHGEF11, TLR1, DISC1, TEAD3, RNF149, MVP, CTSV, SH2B2, ATP2B3, SLC4A3, ARHGAP24, ACRBP, CCL4, FCER1G, TBC1D12, MPZL3, OSBPL11, ZFP36, CD19, PLA2G7, RTL5, CD93, SLAMF8, CSGALNACT1, UNC93B1, UBE2E2, PLXNB2, IL13RA1, HNMT, CXCL1, BMF, PEA15, EXOC6B, HP, RAPGEF4, FMNL2, TMEM176B, ABR, CFAP251, NFKBIZ, SLC38A11, SAMHD1, FLNC, FAM135A, GABRE, PIK3C2B, ERO1B, TRPV2, KIAA1217, ARHGAP31, APCDD1, TMEM150C, PLSCR1, CMA1, OSBPL6, FAM43A, DNALI1, LRRC25, NRP2, NOD2, PDE4A, KCTD12, FCAR, ECM1, PLAG1, FZD2, ALDH2, EDNRB, TMPRSS13, ZBTB46, RPS6KA2, IL18R1, PBX2, GPRC5B, IL10RA, RAP2A, ZFTA, VWA5A, IGLON5, NAV3, FOSL2, STAB1, SLC26A11, TGM3, COL23A1, DNM1, HIP1, GPR84, IFI30, ITPRIPL2, CELSR2, LTB, ENPP2, RAPGEF1, GPRC5C, KLRC4, IGFBP2, TREM1, CCR6, SPOCK2, PTPRK, CUEDC1, MRC1, FCGR2C, GABBR1, CAMK2D, THBS4, SLC12A9, CFP, TFEB, CEMIP2, ADA2, UNC13C, AMIGO2, MTA3, RIN2, PADI2, SOCS3, TNFAIP2, IGSF6, GSDMB, CD1E, CYP2S1, TRPM2, ASS1, SYNGR3, C2, PNPLA7, ZBTB7B, PRUNE2, APAF1, SLC7A2, FPR3, C5AR1, CCDC141, CXCL8, SLFN12L, LILRA5, SERPINF1, COL4A5, NDRG2, FCER2, TUBB6, DHRS9, SLC43A2, LILRA1, DMXL2, PLEKHH3, SLC24A4, ADAM19, CD4, SCN3A, TMEM86A, DCANP1, APOE, GLIPR1, CLIC4, RELL1, RGS13, VNN2, TGFBI, ZFHX3, APBA1, TMCC3, RPGRIP1, CHCHD7, PIK3IP1, MGAM, SLC28A3, FPR1, PRTG, ATP10A, SCN4B, HLA-DQB1, SMIM14, NECTIN4, MAML2, PIK3R5, CD48, HPGD, TIFAB, TYMP, RIN1, SLC31A2, RAI14, CLEC7A, STRA6, DAPP1, CLTCL1, ITGAX, CD101, IL6R, COL17A1, THBD, SPDYE6, FGD4, HLA-DMB, TMOD2, DPP10, KLF6, MAGI3, TRPM4, DAGLA, GPR141, FST, FCGR1A, DTX1, PPARG, STX12, EPHB3, CD209, S100A12, RBM47, RSKR, IRF9, PLBD1, AADAT, RGS5, SH3BP2, LSP1, SNX8, TIAM1, FAT1, CPEB4, SDC2, MS4A6E, TIGAR, RBMS1, ERMN, CXCR3, PILRA, DKK2, SLC18A2, NPC1, PDE1B, PDE9A, PTPRJ, HES1, TPSB2, KRT19, PDE4B, ANXA3, NAAA, SLC15A3, ATP6V1B2, LYZ, HSD17B14, TP53I11, DIP2C, SERTAD3, GIMAP4, VSIG4, FBN2, CYTIP, CXCL16, MS4A14, EMILIN3, CSTA, CMTM8, PROCR, HCK, PLCG1, JUN, LEP, UGCG, SLC5A5, CKM, TNFRSF4, CD28, ARHGAP26, TLR2, ST3GAL6, SIPA1L1, GRK5, RPS6KL1, PAK3, SPIB, SLC2A4, CLDN12, SH3TC1, TNFRSF13C, ACP3, RASSF2, PLAT, ST3GAL5, STXBP5L, TBKBP1, S100P, PRTN3, CTSS, MEFV, LPAR6, NHSL2, OLIG1, NOS3, DNAAF11, SRGAP1, IFNGR1, IL7R, TACSTD2, IL18RAP, MARCKS, VAV2, MMP14, TSBP1, SUSD3, JAK3, HLA-DPA1, SLC2A13, ARID3B, CDKN1A, PAPSS2, MNDA, CCR7, GSDME, SIGLEC5, HLX, CDH5, NOTCH3, RASGEF1B, TNFSF18, S100A8, JUP, CCL2, LPAR3, SPP1, BTN2A2, KCNK10, IGDCC4, GPX3, ARL4C, SLC8A1, GPR68, SPDYE5, TCF7L2, CD177, MCEMP1, MAF, PKIB, NBPF15, KRT79, STARD4, IFI44L, CACNA1H, BCAR1, L1CAM, ANKRD55, TTC23, PLD4, FNDC3A, MAP1LC3A, GLI2, ADRB3, B3GNT7, MOV10L1, CACNA2D3, IL34, S100B, WDR26, RGS1, ARHGEF10L, PPP1R14C, BCL3, SGK1, GPR35, TICAM2, RGS10, SMARCA1, ACVR2B, TNFSF10, PIP5K1C, PTPRE, FBLN1, MEF2A, DHRS3, TBC1D9, SERPINA1, RGL1, IL1RAP, SYTL2, RHOB, TUSC3, MS4A1, RAB31, ADGRL2, GPCPD1, ICOSLG, UBTD1, CLCN5, PPP1R3G, MPEG1, PADI4, AOAH, DDIT4, FN1, SULF2, CHST8, MDFI, GPR162, LILRA6, ENTPD1, LILRB4, GLIPR2, CD248, CD68, ITGA7, ATP6V0A1, GALNT18, EPB41L3, POPDC1, CMYA5, SMOX, PTPRH, RASSF4, KCNE5, MS4A6A, ELAPOR2, DPP4, ARHGAP18, TK2, TLR6, SEMA6B, ADAMTS10, KCNA5, NFAM1, MPZL2, TNFRSF10D, PLB1, FBXO17, CTSZ, TNFSF9, NLRP1, GSN, TLCD2, AHNAK2, TTYH2, CD74, KCNQ1, FGD6, CIMAP1B, NUPR1, IL40
Column: NIHMS866513-supplement-supp_table2.xlsx-Downregulated_F0vsA0-Gene_Symbol

Paper: PMC5771482 (part 7 of 9)
